Paper: PMC8416499
Gene lists read by software from the paper's tables and supplementary files (Rummagene). Names were converted to human gene symbols, whatever the organism studied; row order is not kept.

Column: Data_Sheet_1.doc-1-
Caption: for 12% and 10%, respectively. The top 30 small molecular metabolites are shown in **Supplementary Table 1**  Click here for additional data file
Genes (6): GAPDH, GPBAR1, IL10, IL6, TJP1, TLR4
